Source: Rummagene, which extracts columns of genes from supplementary tables. Genes are given as human symbols even where the study used another organism, and not in the table's order.

Genes (296): ABCA7 ADAMTS6 AEBP1 AGAP9 AHNAK2 AIP AKAP12 ANKAR ANKK1 ANKRD18B ANKRD24 ANKRD36 ANKRD6 ANO7 APC2 ARHGEF25 ASTE1 ATOH1 ATP2A1 ATP6V1C2 ATP8B1 ATPAF1 B3GNT6 B4GALNT2 BAALC BBOX1 BEST2 BGLAP BGN BPI C11orf52 C16orf96 C1QTNF4 C20orf203 C3orf18 C6orf15 CALB2 CAPRIN2 CASP6 CATSPER1 CATSPERB CAVIN1 CBLN2 CCBE1 CCDC136 CCDC154 CCDC200 CCDC47 CCER2 CCT6A CDH4 CERCAM CFAP65 CHMP7 CLDN11 CLEC18B CLEC2L CLHC1 CNN1 CNOT7 COG2 COL4A6 COLEC11 COQ2 COX6A1 COX7A2 CPEB1 CPT1C CPT2 CRIP2 CRLF1 CRYAB CRYBA4 CS CSDC2 CSGALNACT2 CTF1 CUZD1 CWC15 CYB5R4 CYP19A1 CYP2E1 DCPH1 DCT DDOST DEMA1 DND1 DNM1 DSCAML1 EFNA2 EGFL8 ELFN1 ELOVL4 ENO2 ENO3 ENPEP EPO ESCO2 ESRRB EXOC3L4 FAM234B FAP FASTKD2 FGF14 FGF5 FH FSTL3 FTCD FZD3 GABRD GAST GDE1 GDF15 GIPC2 GJB7 GNPNAT1 GRSF1 GSR H2BC18 HCN2 HDGFL3 HOOK1 HOXC4 HOXC6 HOXC8 HSPA1A HSPA1L HSPB2 IDE IFITM10 IGSF8 IKBKG INAFM1 INSC INSL3 ITLN1 KBTBD11 KCNAB2 KCNJ14 KCNMB3 KIFC3 KLF17 KPNA2 KRTAP5-1 KYAT3 LBX2 LDAH LDLRAD2 LEP LGALSL LIPT2 LRRC26 LRRC59 LRRN4 MACC1 MAK MAPKAPK3 ME2 MEGF6 METTL25B MFN2 MFRP MFSD2A MGP MMP23B MRPL19 MRPL37 MRTFB MSANTD1 MYCBP MYL9 NAT1 NAT2 NDC1 NEK8 NGF NIFK NKAIN2 NME9 NMNAT1 NOTCH4 NPIPB8 NPL NTF4 NTM NTN5 NUDT10 NXNL2 ODAD1 OLFM2 P4HA3 PAGE2B PANX2 PARM1 PARS2 PC PCOLCE2 PDE10A PDE12 PEDS1-UBE2V1 PIAS1 PLAG1 PLPPR2 POFUT2 POSTN PPA2 PPARGC1A PPFIA4 PPP1R18 PRAM1 PROCA1 PRORP PRSS53 PTGS2 R3HCC1L RASA4B RCN3 REEP2 REP15 RETNLB RGS17 RGS5 RIMKLB RIPOR1 ROPN1 RPL3L RPP14 RRM2 RYR2 SACS SALL1 SAMM50 SBSN SCG2 SCN3B SCRG1 SCRT1 SDHC SENP8 SETD4 SFRP2 SGCG SHANK1 SLC4A3 SLC5A10 SLC6A1 SLCO4A1 SLF2 SMARCD3 SMCO3 SMIM45 SNX31 SPAG8 SPINK4 SPOCK1 SRD5A2 SSBP3 STX1B SULT1B1 SYN1 TCHH TESC TIMM17A TMEM191C TMEM233 TMEM272 TMEM47 TMEM59L TMEM61 TMEM86B TMEM91 TNNT1 TNNT2 TPM2 TRIM74 TTC38 TTC9B TUBA1C TUBA8 UBE2D2 UBXN8 UQCRC1 UQCRFS1 UQCRQ UTP18 WASHC1 WDR86 WFDC10B XPO7 YRDC ZFP30 ZFYVE27 ZNF248 ZNF33A ZNF594 ZNRF3
Column: Table_2.xlsx-OS_median__survival-Gene_Symbol
Caption: GEPIA 2, which comprised both overall survival (OS) and recurrence-free survival (RFS) genes ( **Supplementary Table 2**)  Potential prognostic genes in COAD  Click here for additional data file

Genes (286): ABCA7 ABCD3 ACSBG1 ACTG1 AGAP9 AGBL2 AIP ALDH2 ALG12 AMH ANKRD18A ANKRD24 AOC2 ARHGAP4 ASPDH ASPHD1 ATOH1 ATP2A1 ATP2A3 ATP5F1A ATP5MC1 ATP5MC3 B3GNT6 BAALC BEST2 BEX1 BGLAP BIRC7 C12orf76 C14orf119 C20orf144 C5orf46 CABP1 CACNA2D2 CANX CAPRIN2 CATSPERH CCDC47 CCNG1 CDC25C CDCA2 CDH4 CDK10 CDKN2A CENPE CILP CIMIP5 CLCA1 CLDN23 CLEC18B CMTM4 CNOT7 COLEC11 COX18 CPT2 CRLF1 CRYAB CRYBB3 CUZD1 CWC15 CYB5A CYP19A1 CYP2E1 DCLK3 DCTN2 DLD DLG2 DMXL2 DNM1 DPP7 DRD4 ECHDC1 ENDOV ENO3 EPHB2 ERMARD FABP3 FAM120C FAM149B1 FAM161B FAM169A FAM219B FAM3A FAM43B FBXO24 FDFT1 FER1L6 FGD3 FSTL3 FZD3 GABRD GABRE GALNT7 GDF15 GDF6 GOLGA8B GPR156 GPRASP1 GPSM1 GRAMD4 GRIA3 GSR H2BC21 H2BC26 H4C5 HADH HAMP HCN2 HEPACAM2 HIGD1A HMGCL HMMR HOXA4 HOXC10 HOXC4 HSF4 HSPA1A HSPB2 IFITM10 IL13RA2 INAFM1 INMT IRF7 ISLR ITGBL1 KANSL3 KCNE4 KCNJ14 KCNMB3 KCNT1 KCTD7 KIF13B KIF7 KPNA2 KYAT1 LBX2 LEFTY2 LRP2BP LRRC23 LRRC32 LRRC4C LRRC59 MAN2C1 MC1R ME2 METTL9 MMAA MMACHC MMP23B MMS19 MRPL12 MRPL38 MRPL39 MRPS12 MSANTD1 MYO6 NAGLU NAT1 NAT2 NEURL1 NGF NGRN NHLRC4 NHSL1 NKAIN4 NMB NME8 NOG NOL3 NSUN6 NTN5 NUMBL NXNL2 ODAD3 OGA OLFM2 PAN2 PARM1 PATL2 PBK PBX4 PCBP3 PCDHB15 PCED1A PCSK4 PHF1 PHF14 PI4K2A PI4K2B PLAC1 PLAG1 PNLDC1 POFUT2 POPDC2 PPA2 PPFIA4 PRPSAP1 PRR4 PRRX2 PTGDR2 QRFP R3HCC1L RABL2A REP15 RER1 RETNLB RFT1 RGS17 RIPOR1 RNF224 RP9 RPL3L RRAGB RRM2 RRP12 SAP25 SDHB SEC31B SEMA5B SH2D5 SKAP1 SKOR1 SLC18A1 SLC35G2 SLC46A2 SLC4A4 SLC5A4 SLF2 SMAP1 SMCO3 SPAG8 SPDYE11 SPHK1 SPRN SRD5A3 SSX2IP STAB2 STKLD1 STX1B SUCLG2 TACO1 TAS2R20 TAS2R5 TBC1D8 TBX6 TCEAL2 TCIM THBS4 TIGD1 TIMP1 TMEM198 TMEM272 TMEM52B TMEM53 TMEM86B TMEM91 TNFRSF25 TNNT2 TPSG1 TRAF1 TRPV1 TSPAN10 TUBA1C TUBA8 UACA UBE2D2 UBE2E2 UBE2N UBTD2 UCHL1 UGT2A3 UGT2B7 UHRF2 UQCRC1 UQCRFS1 USP49 VIRMA WDR1 WFDC10B WNT10B WRN ZDHHC1 ZDHHC11 ZNF117 ZNF431 ZNF862
Column: Table_2.xlsx-OS_quartile__survival-Gene_Symbol
Caption: GEPIA 2, which comprised both overall survival (OS) and recurrence-free survival (RFS) genes ( **Supplementary Table 2**)  Potential prognostic genes in COAD  Click here for additional data file

Genes (325): ABCA7 ABCB5 ABCE1 ACSBG2 ADAD2 ADAMTS18 ADAMTS5 ADCYAP1R1 ADGRB3 AEBP1 AFAP1L1 AKAP12 AKR7A3 ALDH1A3 AMELX AMPD3 ANGPTL1 ANGPTL2 ANKRD18B ANKRD22 ANKRD6 ANO3 ANOS1 ANTXR1 ANXA6 AQP2 ARHGEF25 ARL13A ARL4C ASF1B ASIC4 ATOH1 ATP13A2 ATP5F1D ATP7A ATP8A2 AVPR2 BCO1 BEX1 BGLAP BGN BICC1 BRD4 C14orf119 C14orf132 C1QTNF4 C1QTNF9B C1orf115 C6orf15 CALU CAND2 CAPNS1 CASP6 CASP7 CAVIN1 CCBE1 CCDC184 CCNJ CD248 CDKN2A CDYL2 CEBPA CFAP65 CFAP74 CHST10 CIMIP2C CLDN11 CLDN20 CLIP3 CLK4 CNTN6 CNTNAP1 COG1 COL11A2 COL1A2 COL8A1 COMT COQ2 CPEB1 CPNE8 CPT1C CR1L CRELD1 CRIP2 CRISPLD2 CRLF1 CRYAB CRYBA4 CSDC2 CSGALNACT2 CSRP1 CTC1 CTHRC1 CUZD1 CXCL10 CXCL11 CYYR1 DACT1 DACT3 DBN1 DDR2 DDX59 DFFB DHRS2 DNAJC25-GNG10 DOCK11 DOK7 DPYSL5 DRGX EEF2 EEPD1 EFCAB13 EIF2B5 ELOVL2 ELOVL4 ENDOU ENO2 ENO3 ERVK3-1 EVX2 EXOC3L4 FAM124B FAM171B FAM229B FAM234B FAM50A FAM90A1 FAP FBXO36 FBXO6 FGF14 FILIP1 FLNA FUT1 FZR1 GAL3ST4 GASK1B GAST GCM1 GFAP GLIS2 GNG10 GPR146 GPRASP2 GPX3 GREM1 GRK7 GSDME H2BC18 HAND2 HCN2 HEY2 HEYL HOXA2 HOXA4 HOXB7 HSPB7 HSPB8 IGFBP5 IL1B ISLR IVNS1ABP JAZF1 JPH2 KATNAL1 KCNH3 KLF12 KLF16 KLF7 KLHL30 LAMP5 LEP LGALS7B LIF LMBRD1 LRBA LRRN4 LURAP1 LYPD5 MAB21L2 MAK MAP6 MCOLN3 MED26 MEGF9 MEIS1 MEIS3 MEX3B MFGE8 MMP14 MPDZ MRPL34 MSRB3 MTREX NAALAD2 NAB2 NALCN NCKAP5L NDUFA12 NECAB1 NEMP2 NLE1 NLGN1 NOG NOX4 NPIPB9 NPTX1 NPTXR NTM NUDT10 NUDT11 NXNL2 NXPH4 OARD1 ODAD1 ORAI3 OSBPL8 P4HA3 PARP6 PCDHB5 PCDHB6 PDLIM7 PHF1 PHF14 PHGR1 PJA1 PLA1A PLAG1 PLN PLXNA4 PNMA8B POGLUT1 PON2 PPFIA4 PRELP PREX2 PRG4 PRKD1 PRL PRPSAP2 PRSS33 PTPRM PTPRN PTPRZ1 QKI RBMS1 RBPMS2 RGS5 RHOQ RIMKLB RIPOR1 RNF180 ROPN1 RPH3A RTL8A RUFY2 RUNX1 RUNX2 S1PR3 SCARA3 SCARF2 SCG2 SCNN1B SEMA3A SEMA3D SESN3 SGCE SH3RF1 SH3TC2 SIX4 SKAP1 SLC29A4 SLC4A3 SLFNL1 SLIT2 SLITRK5 SMIM10 SMYD2 SNCG SNED1 SNTB1 SOX11 SPOCD1 SPOCK1 SPON2 SSU72 STON1 SULF1 SURF1 TAP1 TFEB TGFBI TGFBR1 THBS2 THSD7A TIE1 TIGD2 TIMP4 TLE6 TMEM47 TNNT1 TNS1 TRAF5 TRAPPC2B TREML2 TRIM36 TRIM5 TSC22D3 TUBB4A TXLNB UBA52 UNC93A WASF1 XCL2 ZDHHC15 ZFC3H1 ZFP69B ZNF154 ZNF157 ZNF25 ZNF449 ZNF532 ZNF593 ZNF843 ZSCAN23
Column: Table_2.xlsx-RFS_median__survival-Gene_Symbol
Caption: GEPIA 2, which comprised both overall survival (OS) and recurrence-free survival (RFS) genes ( **Supplementary Table 2**)  Potential prognostic genes in COAD  Click here for additional data file

Genes (294): ABCB4 ABLIM3 ADAD2 ADAMTSL2 ADGRF3 ALOX15 ANKRD13D ANKRD18B ANKRD36 APOD ARHGEF33 ASPSCR1 ATOH1 ATP6V1G2 B4GALNT4 B4GALT3 BCAM BCAP31 BCL2 BCL6B BEAN1 BEX1 BIRC7 BLACAT1 C19orf25 C19orf47 C1QTNF9B C20orf204 CA12 CAMSAP2 CCER2 CCNI CCNP CCNT2 CCP110 CDC42EP5 CEBPA CEP85 CERS1 CFAP74 CHIC1 CHML CHST1 CIMAP3 CLDN1 CLK1 CLMB CLSTN3 CMTM6 COL11A2 COQ2 CRB2 CUL4B CYB5A CYB5R1 DCBLD2 DCST1 DCST2 DDA1 DDX59 DFFA DHX36 DLX1 DOCK11 DOCK4 DOK7 DPY19L2 DYNC1I1 EEPD1 EFNA2 EGFL8 EIF4E2 ELOF1 ENDOU ENO2 ENO3 ERMARD FABP3 FAM120C FAM162A FAM171B FAM178B FAM227A FAM24B FAM43B FAM89A FBXO6 FGFR4 FLACC1 FLNA FLT4 FRMD5 FRS3 FUT1 GABRA4 GABRD GATA6 GJA3 GNG10 GPA33 GPBAR1 GPR173 GPSM1 GPX3 GRAP GRAPL GRIK5 GRK7 GRP GRPR GUCA1A H2BC18 HADH HAPLN2 HEPACAM2 HEXD HEY2 HIPK3 HNRNPD HNRNPU HOXB4 HOXB5 HOXB6 HOXB7 HOXB8 HOXB9 HPF1 HS3ST2 HSF4 HSPBP1 IFFO2 IFNG IGFBP4 IGFN1 IGLON5 INHBB INPP5D INSC INTS12 IZUMO1 JAG2 JPH3 KANSL1L KCNIP3 KLHL30 LGALS4 LONRF3 LRP2BP LRRC23 LY6G5C MAP3K7 MARVELD3 MATN3 MC1R MCHR1 MCOLN2 MCOLN3 MED26 METTL22 METTL9 MGAT5 MLH3 MOB3B MPHOSPH8 MRPS12 MYH7B MYOZ3 NAB1 NPIPB7 NPR3 NR1D1 NSUN6 NT5DC4 NUDT9 NUP133 ODAD1 ORAI3 PALM2AKAP2 PCBP3 PCDHA3 PCDHGA10 PHF1 PHF14 PLAC1 PLGLB2 PLK4 PLXNB3 PODXL2 PON2 PPFIA2 PPFIA4 PPP1R1C PPP1R21 PRCD PRKAA2 PRR4 PRSS33 PRXL2B PTPN12 PTPRN RAG1 RASGEF1B RFX8 RGL2 RGS3 RGS5 RIIAD1 RIMKLB RNASEH2A RNF157 RNF224 RNF43 RPH3A RPL18A RPS15 RRM2 RXYLT1 S100A1 SAAL1 SCAND3 SCARA3 SCARF1 SEC31B SEMA3A SEMA5B SERPINB7 SGCA SGTA SH3TC2 SHC4 SKAP1 SLC13A3 SLC25A27 SLC29A1 SLC29A4 SLC2A3 SLC35B2 SLC45A2 SLC5A4 SLC60A2 SNCG SNTB1 SOCS5 SOWAHD SPDYE11 SPDYE6 SPTBN5 SRD5A3 SRGAP2 ST6GAL2 STKLD1 SUSD1 SYT1 SYT11 SYT2 TAS2R14 TAS2R19 TAS2R20 TAS2R4 TCHH TESC TFEB TH THBS4 THSD7A TIGD1 TIGD2 TLCD3B TLE4 TLX2 TMCC3 TMEM38A TMEM80 TNFAIP2 TPBG TPRA1 TREML2 TTYH2 TUBA1C UBE2N UCHL1 VGLL3 WFDC10B WWC3 XCL2 YIPF3 YIPF4 ZBED3 ZBED8 ZBTB37 ZCWPW1 ZDHHC9 ZHX3 ZNF547
Column: Table_2.xlsx-RFS_quartile__survival-Gene_Symbol
Caption: GEPIA 2, which comprised both overall survival (OS) and recurrence-free survival (RFS) genes ( **Supplementary Table 2**)  Potential prognostic genes in COAD  Click here for additional data file

Genes (967): ABCA7 ABCB4 ABCB5 ABCD3 ABCE1 ABLIM3 ACSBG1 ACSBG2 ACTG1 ADAD2 ADAMTS18 ADAMTS5 ADAMTS6 ADAMTSL2 ADCYAP1R1 ADGRB3 ADGRF3 AEBP1 AFAP1L1 AGAP9 AGBL2 AHNAK2 AIP AKAP12 AKR7A3 ALDH1A3 ALDH2 ALG12 ALOX15 AMELX AMH AMPD3 ANGPTL1 ANGPTL2 ANKAR ANKK1 ANKRD13D ANKRD18A ANKRD18B ANKRD22 ANKRD24 ANKRD36 ANKRD6 ANO3 ANO7 ANOS1 ANTXR1 ANXA6 AOC2 APC2 APOD AQP2 ARHGAP4 ARHGEF25 ARHGEF33 ARL13A ARL4C ASF1B ASIC4 ASPDH ASPHD1 ASPSCR1 ASTE1 ATOH1 ATP13A2 ATP2A1 ATP2A3 ATP5F1A ATP5F1D ATP5MC1 ATP5MC3 ATP6V1C2 ATP6V1G2 ATP7A ATP8A2 ATP8B1 ATPAF1 AVPR2 B3GNT6 B4GALNT2 B4GALNT4 B4GALT3 BAALC BBOX1 BCAM BCAP31 BCL2 BCL6B BCO1 BEAN1 BEST2 BEX1 BGLAP BGN BICC1 BIRC7 BLACAT1 BPI BRD4 C11orf52 C12orf76 C14orf119 C14orf132 C16orf96 C19orf25 C19orf47 C1QTNF4 C1QTNF9B C1orf115 C20orf144 C20orf203 C20orf204 C3orf18 C5orf46 C6orf15 CA12 CABP1 CACNA2D2 CALB2 CALU CAMSAP2 CAND2 CANX CAPNS1 CAPRIN2 CASP6 CASP7 CATSPER1 CATSPERB CATSPERH CAVIN1 CBLN2 CCBE1 CCDC136 CCDC154 CCDC184 CCDC200 CCDC47 CCER2 CCNG1 CCNI CCNJ CCNP CCNT2 CCP110 CCT6A CD248 CDC25C CDC42EP5 CDCA2 CDH4 CDK10 CDKN2A CDYL2 CEBPA CENPE CEP85 CERCAM CERS1 CFAP65 CFAP74 CHIC1 CHML CHMP7 CHST1 CHST10 CILP CIMAP3 CIMIP2C CIMIP5 CLCA1 CLDN1 CLDN11 CLDN20 CLDN23 CLEC18B CLEC2L CLHC1 CLIP3 CLK1 CLK4 CLMB CLSTN3 CMTM4 CMTM6 CNN1 CNOT7 CNTN6 CNTNAP1 COG1 COG2 COL11A2 COL1A2 COL4A6 COL8A1 COLEC11 COMT COQ2 COX18 COX6A1 COX7A2 CPEB1 CPNE8 CPT1C CPT2 CR1L CRB2 CRELD1 CRIP2 CRISPLD2 CRLF1 CRYAB CRYBA4 CRYBB3 CS CSDC2 CSGALNACT2 CSRP1 CTC1 CTF1 CTHRC1 CUL4B CUZD1 CWC15 CXCL10 CXCL11 CYB5A CYB5R1 CYB5R4 CYP19A1 CYP2E1 CYYR1 DACT1 DACT3 DBN1 DCBLD2 DCLK3 DCPH1 DCST1 DCST2 DCT DCTN2 DDA1 DDOST DDR2 DDX59 DEMA1 DFFA DFFB DHRS2 DHX36 DLD DLG2 DLX1 DMXL2 DNAJC25-GNG10 DND1 DNM1 DOCK11 DOCK4 DOK7 DPP7 DPY19L2 DPYSL5 DRD4 DRGX DSCAML1 DYNC1I1 ECHDC1 EEF2 EEPD1 EFCAB13 EFNA2 EGFL8 EIF2B5 EIF4E2 ELFN1 ELOF1 ELOVL2 ELOVL4 ENDOU ENDOV ENO2 ENO3 ENPEP EPHB2 EPO ERMARD ERVK3-1 ESCO2 ESRRB EVX2 EXOC3L4 FABP3 FAM120C FAM124B FAM149B1 FAM161B FAM162A FAM169A FAM171B FAM178B FAM219B FAM227A FAM229B FAM234B FAM24B FAM3A FAM43B FAM50A FAM89A FAM90A1 FAP FASTKD2 FBXO24 FBXO36 FBXO6 FDFT1 FER1L6 FGD3 FGF14 FGF5 FGFR4 FH FILIP1 FLACC1 FLNA FLT4 FRMD5 FRS3 FSTL3 FTCD FUT1 FZD3 FZR1 GABRA4 GABRD GABRE GAL3ST4 GALNT7 GASK1B GAST GATA6 GCM1 GDE1 GDF15 GDF6 GFAP GIPC2 GJA3 GJB7 GLIS2 GNG10 GNPNAT1 GOLGA8B GPA33 GPBAR1 GPR146 GPR156 GPR173 GPRASP1 GPRASP2 GPSM1 GPX3 GRAMD4 GRAP GRAPL GREM1 GRIA3 GRIK5 GRK7 GRP GRPR GRSF1 GSDME GSR GUCA1A H2BC18 H2BC21 H2BC26 H4C5 HADH HAMP HAND2 HAPLN2 HCN2 HDGFL3 HEPACAM2 HEXD HEY2 HEYL HIGD1A HIPK3 HMGCL HMMR HNRNPD HNRNPU HOOK1 HOXA2 HOXA4 HOXB4 HOXB5 HOXB6 HOXB7 HOXB8 HOXB9 HOXC10 HOXC4 HOXC6 HOXC8 HPF1 HS3ST2 HSF4 HSPA1A HSPA1L HSPB2 HSPB7 HSPB8 HSPBP1 IDE IFFO2 IFITM10 IFNG IGFBP4 IGFBP5 IGFN1 IGLON5 IGSF8 IKBKG IL13RA2 IL1B INAFM1 INHBB INMT INPP5D INSC INSL3 INTS12 IRF7 ISLR ITGBL1 ITLN1 IVNS1ABP IZUMO1 JAG2 JAZF1 JPH2 JPH3 KANSL1L KANSL3 KATNAL1 KBTBD11 KCNAB2 KCNE4 KCNH3 KCNIP3 KCNJ14 KCNMB3 KCNT1 KCTD7 KIF13B KIF7 KIFC3 KLF12 KLF16 KLF17 KLF7 KLHL30 KPNA2 KRTAP5-1 KYAT1 KYAT3 LAMP5 LBX2 LDAH LDLRAD2 LEFTY2 LEP LGALS4 LGALS7B LGALSL LIF LIPT2 LMBRD1 LONRF3 LRBA LRP2BP LRRC23 LRRC26 LRRC32 LRRC4C LRRC59 LRRN4 LURAP1 LY6G5C LYPD5 MAB21L2 MACC1 MAK MAN2C1 MAP3K7 MAP6 MAPKAPK3 MARVELD3 MATN3 MC1R MCHR1 MCOLN2 MCOLN3 ME2 MED26 MEGF6 MEGF9 MEIS1 MEIS3 METTL22 METTL25B METTL9 MEX3B MFGE8 MFN2 MFRP MFSD2A MGAT5 MGP MLH3 MMAA MMACHC MMP14 MMP23B MMS19 MOB3B MPDZ MPHOSPH8 MRPL12 MRPL19 MRPL34 MRPL37 MRPL38 MRPL39 MRPS12 MRTFB MSANTD1 MSRB3 MTREX MYCBP MYH7B MYL9 MYO6 MYOZ3 NAALAD2 NAB1 NAB2 NAGLU NALCN NAT1 NAT2 NCKAP5L NDC1 NDUFA12 NECAB1 NEK8 NEMP2 NEURL1 NGF NGRN NHLRC4 NHSL1 NIFK NKAIN2 NKAIN4 NLE1 NLGN1 NMB NME8 NME9 NMNAT1 NOG NOL3 NOTCH4 NOX4 NPIPB7 NPIPB8 NPIPB9 NPL NPR3 NPTX1 NPTXR NR1D1 NSUN6 NT5DC4 NTF4 NTM NTN5 NUDT10 NUDT11 NUDT9 NUMBL NUP133 NXNL2 NXPH4 OARD1 ODAD1 ODAD3 OGA OLFM2 ORAI3 OSBPL8 P4HA3 PAGE2B PALM2AKAP2 PAN2 PANX2 PARM1 PARP6 PARS2 PATL2 PBK PBX4 PC PCBP3 PCDHA3 PCDHB15 PCDHB5 PCDHB6 PCDHGA10 PCED1A PCOLCE2 PCSK4 PDE10A PDE12 PDLIM7 PEDS1-UBE2V1 PHF1 PHF14 PHGR1 PI4K2A PI4K2B PIAS1 PJA1 PLA1A PLAC1 PLAG1 PLGLB2 PLK4 PLN PLPPR2 PLXNA4 PLXNB3 PNLDC1 PNMA8B PODXL2 POFUT2 POGLUT1 PON2 POPDC2 POSTN PPA2 PPARGC1A PPFIA2 PPFIA4 PPP1R18 PPP1R1C PPP1R21 PRAM1 PRCD PRELP PREX2 PRG4 PRKAA2 PRKD1 PRL PROCA1 PRORP PRPSAP1 PRPSAP2 PRR4 PRRX2 PRSS33 PRSS53 PRXL2B PTGDR2 PTGS2 PTPN12 PTPRM PTPRN PTPRZ1 QKI QRFP R3HCC1L RABL2A RAG1 RASA4B RASGEF1B RBMS1 RBPMS2 RCN3 REEP2 REP15 RER1 RETNLB RFT1 RFX8 RGL2 RGS17 RGS3 RGS5 RHOQ RIIAD1 RIMKLB RIPOR1 RNASEH2A RNF157 RNF180 RNF224 RNF43 ROPN1 RP9 RPH3A RPL18A RPL3L RPP14 RPS15 RRAGB RRM2 RRP12 RTL8A RUFY2 RUNX1 RUNX2 RXYLT1 RYR2 S100A1 S1PR3 SAAL1 SACS SALL1 SAMM50 SAP25 SBSN SCAND3 SCARA3 SCARF1 SCARF2 SCG2 SCN3B SCNN1B SCRG1 SCRT1 SDHB SDHC SEC31B SEMA3A SEMA3D SEMA5B SENP8 SERPINB7 SESN3 SETD4 SFRP2 SGCA SGCE SGCG SGTA SH2D5 SH3RF1 SH3TC2 SHANK1 SHC4 SIX4 SKAP1 SKOR1 SLC13A3 SLC18A1 SLC25A27 SLC29A1 SLC29A4 SLC2A3 SLC35B2 SLC35G2 SLC45A2 SLC46A2 SLC4A3 SLC4A4 SLC5A10 SLC5A4 SLC60A2 SLC6A1 SLCO4A1 SLF2 SLFNL1 SLIT2 SLITRK5 SMAP1 SMARCD3 SMCO3 SMIM10 SMIM45 SMYD2 SNCG SNED1 SNTB1 SNX31 SOCS5 SOWAHD SOX11 SPAG8 SPDYE11 SPDYE6 SPHK1 SPINK4 SPOCD1 SPOCK1 SPON2 SPRN SPTBN5 SRD5A2 SRD5A3 SRGAP2 SSBP3 SSU72 SSX2IP ST6GAL2 STAB2 STKLD1 STON1 STX1B SUCLG2 SULF1 SULT1B1 SURF1 SUSD1 SYN1 SYT1 SYT11 SYT2 TACO1 TAP1 TAS2R14 TAS2R19 TAS2R20 TAS2R4 TAS2R5 TBC1D8 TBX6 TCEAL2 TCHH TCIM TESC TFEB TGFBI TGFBR1 TH THBS2 THBS4 THSD7A TIE1 TIGD1 TIGD2 TIMM17A TIMP1 TIMP4 TLCD3B TLE4 TLE6 TLX2 TMCC3 TMEM191C TMEM198 TMEM233 TMEM272 TMEM38A TMEM47 TMEM52B TMEM53 TMEM59L TMEM61 TMEM80 TMEM86B TMEM91 TNFAIP2 TNFRSF25 TNNT1 TNNT2 TNS1 TPBG TPM2 TPRA1 TPSG1 TRAF1 TRAF5 TRAPPC2B TREML2 TRIM36 TRIM5 TRIM74 TRPV1 TSC22D3 TSPAN10 TTC38 TTC9B TTYH2 TUBA1C TUBA8 TUBB4A TXLNB UACA UBA52 UBE2D2 UBE2E2 UBE2N UBTD2 UBXN8 UCHL1 UGT2A3 UGT2B7 UHRF2 UNC93A UQCRC1 UQCRFS1 UQCRQ USP49 UTP18 VGLL3 VIRMA WASF1 WASHC1 WDR1 WDR86 WFDC10B WNT10B WRN WWC3 XCL2 XPO7 YIPF3 YIPF4 YRDC ZBED3 ZBED8 ZBTB37 ZCWPW1 ZDHHC1 ZDHHC11 ZDHHC15 ZDHHC9 ZFC3H1 ZFP30 ZFP69B ZFYVE27 ZHX3 ZNF117 ZNF154 ZNF157 ZNF248 ZNF25 ZNF33A ZNF431 ZNF449 ZNF532 ZNF547 ZNF593 ZNF594 ZNF843 ZNF862 ZNRF3 ZSCAN23
Column: Table_2.xlsx-Total_Prognostic_genes-elements
Caption: GEPIA 2, which comprised both overall survival (OS) and recurrence-free survival (RFS) genes ( **Supplementary Table 2**)  Potential prognostic genes in COAD  Click here for additional data file

Genes (1153): AAMP AARS1 AATF ABCB7 ABCE1 ABCF1 ABT1 ACTG1 ACTL6A ACTR10 ACTR2 ADSL AFG2A AFG3L2 AHCTF1 AK6 AKIRIN2 AKR1B15 ALDOA ALG11 ALG14 ALG2 ALYREF ANAPC1 ANAPC10 ANAPC11 ANAPC2 ANAPC4 ANAPC5 ANKLE2 AP2S1 AQR ARCN1 ARIH1 ARL2 ARMC7 ARPC3 ATP1A1 ATP2A2 ATP5F1A ATP5MG ATP6AP2 ATP6V0C ATP6V0D1 ATP6V1A ATP6V1B2 ATP6V1D ATP6V1E1 ATP6V1F ATP6V1G1 ATP6V1H ATR ATXN10 AURKB BANF1 BCAS2 BCCIP BCL2L1 BCL2L2-PABPN1 BCLAF1 BDP1 BIRC5 BMS1 BOP1 BORA BRD4 BRF1 BRF2 BRIX1 BUB1 BUB1B BUB3 BUD23 BUD31 BYSL C18orf21 CACTIN CAPZB CARS1 CCNA2 CCNH CCNK CCT2 CCT3 CCT4 CCT5 CCT6A CCT7 CCT8 CDC123 CDC16 CDC20 CDC23 CDC26 CDC27 CDC37 CDC45 CDC5L CDC6 CDC7 CDC73 CDCA8 CDK1 CDK11A CDK7 CDK9 CDT1 CENATAC CENPA CENPC CENPE CENPI CENPK CENPM CENPN CENPW CEP192 CFAP298 CHAF1A CHAF1B CHCHD4 CHEK1 CHERP CHMP2A CHMP6 CIAO2B CIAO3 CIAPIN1 CINP CKAP5 CKS2 CLNS1A CLP1 CLSPN CLTC CMPK1 CNOT3 COPA COPB1 COPB2 COPE COPG1 COPS2 COPS4 COPS5 COPS6 COPS8 COPZ1 COX7B CPSF1 CPSF2 CPSF3 CPSF6 CRCP CRNKL1 CSE1L CSNK1A1 CSNK2B CSTF3 CTCF CTDP1 CTNNB1 CTPS1 CTR9 CUL3 CWC22 CYCS DAD1 DARS1 DBF4 DBR1 DCTN3 DCTN5 DCTN6 DDB1 DDOST DDX10 DDX18 DDX20 DDX21 DDX23 DDX24 DDX27 DDX39B DDX3X DDX41 DDX46 DDX47 DDX49 DDX51 DDX52 DDX54 DDX56 DDX59 DDX6 DEFB129 DENR DHDDS DHFR DHFR2 DHPS DHX15 DHX16 DHX36 DHX37 DHX38 DHX8 DHX9 DIMT1 DKC1 DMAP1 DNAAF10 DNAJC17 DNAJC19 DNAJC8 DNM2 DNMT1 DONSON DSN1 DTL DTYMK DUT DYNC1H1 DYNC1I2 DYNLRB1 ECD ECT2 EEF1A1 EEF1G EEF2 EEF2KMT EFTUD2 EGR2 EIF1 EIF1AX EIF1AY EIF2B2 EIF2B3 EIF2B4 EIF2B5 EIF2S1 EIF2S2 EIF2S3 EIF3A EIF3B EIF3C EIF3CL EIF3D EIF3E EIF3F EIF3G EIF3I EIF3J EIF3M EIF4A1 EIF4A3 EIF4E EIF4G2 EIF5 EIF5A EIF5AL1 EIF5B EIF6 ELAC2 ELL ELOB ELOC ENY2 EPRS1 ERCC2 ERCC3 ERH ERVW-1 ESF1 ESPL1 ESS2 ETF1 EWSR1 EXOC3 EXOSC2 EXOSC3 EXOSC4 EXOSC5 EXOSC6 EXOSC7 EXOSC8 EXOSC9 FAM133B FAM32A FAM50A FAM86B1 FARSA FARSB FAU FBL FBXO5 FCF1 FDX2 FIP1L1 FNTA FNTB FSAF1 GABPA GBF1 GEMIN5 GEMIN6 GEMIN7 GEMIN8 GGPS1 GGTLC2 GINS1 GINS2 GINS3 GINS4 GMNN GMPPB GMPS GNL2 GNL3 GNL3L GOLGA6A GOSR2 GPKOW GPN1 GPN2 GPS1 GRPEL1 GSPT1 GTF2A1 GTF2A2 GTF2B GTF2E1 GTF2E2 GTF2F1 GTF2H1 GTF2H2C GTF3A GTF3C2 GTPBP4 GUK1 H2AC14 H2AC15 H2AC16 H2AC17 H2BC11 H2BC13 H2BC15 H2BC3 H2BC5 H2BC9 H3-4 H3C13 HARS1 HAUS1 HAUS3 HAUS4 HAUS5 HAUS6 HAUS7 HAUS8 HCFC1 HDAC3 HEATR1 HINFP HMGCR HMGCS1 HMGN5 HNRNPC HNRNPK HNRNPL HNRNPU HSPA8 HSPA9 HSPE1 HTATSF1 IARS1 ICE1 IFITM3 IGBP1 IGF1R IK IMP3 IMP4 INCENP INO80 INTS1 INTS11 INTS2 INTS3 INTS4 INTS6 INTS7 INTS8 INTS9 IPO11 IPO13 IPO7 ISCU ISG20L2 ISY1 ISY1-RAB43 KANSL2 KANSL3 KARS1 KAT8 KCMF1 KIF11 KIF14 KIF18A KIF23 KIN KNL1 KPNB1 KRR1 KRTAP4-11 KRTAP4-2 KRTAP5-10 KRTAP5-11 KRTAP5-6 KRTAP5-8 KRTAP9-4 LARS1 LAS1L LCE1A LCE1E LCE1F LCE5A LDHA LIMS3 LONP1 LSG1 LSM11 LSM2 LSM3 LSM4 LSM5 LSM6 LSM7 LTO1 LTV1 LUC7L3 LYRM4 MAD2L1 MAGOH MAK16 MASTL MAT2A MAX MBTPS1 MCM10 MCM2 MCM3 MCM3AP MCM4 MCM5 MCM6 MCM7 MCRS1 MDM2 MDN1 MED10 MED11 MED12 MED14 MED17 MED20 MED21 MED22 MED27 MED28 MED30 MED31 MED4 MED6 MED7 MED9 MEPCE METAP1 METTL14 METTL16 MFAP1 MIS12 MMS22L MPHOSPH10 MRPL34 MRPS21 MRTO4 MTBP MTOR MTREX MVK MYC MYH9 MZT1 NAA10 NAA38 NAA50 NAMPT NAPA NAPG NARS1 NAT10 NCAPD2 NCAPG NCAPH NCBP1 NCBP2 NDC80 NDE1 NDUFB9 NDUFC2-KCTD14 NEDD1 NEDD8 NFYC NGDN NHP2 NIFK NIP7 NKAP NLE1 NMD3 NOB1 NOC2L NOL10 NOL12 NOL6 NOL7 NOL9 NOP10 NOP14 NOP16 NOP56 NOP58 NOPCHAP1 NPAT NPIPA5 NPLOC4 NRBP1 NRDE2 NRF1 NSA2 NSF NSL1 NUBP1 NUBP2 NUCLEOLIN NUDC NUDT21 NUDT4 NUF2 NUP133 NUP155 NUP160 NUP205 NUP214 NUP85 NUP88 NUP93 NUP98 NUS1 NUTF2 NVL NXT1 OGDH OGT ORC1 ORC4 ORC6 PABPN1 PAF1 PAFAH1B1 PAK1IP1 PAM16 PCBP1 PCBP2 PCID2 PCNA PCYT1A PDCD11 PDCD7 PDPK1 PDRG1 PELP1 PES1 PFDN1 PFDN2 PFDN5 PFDN6 PFN1 PGAM1 PGAM4 PGGT1B PHAX PHB1 PHB2 PHF5A PISD PKMYT1 PLGLB2 PLK1 PLK4 PLRG1 PMF1 PMF1-BGLAP PMPCA PNISR PNN PNO1 POLA1 POLA2 POLD1 POLD2 POLD3 POLE POLE2 POLR1A POLR1B POLR1C POLR1F POLR2A POLR2B POLR2C POLR2D POLR2E POLR2F POLR2G POLR2H POLR2I POLR2K POLR2L POLR3A POLR3B POLR3C POLR3E POLR3F POLR3H POLR3K POMP POP1 POP4 POP5 POTEJ POTEM PPAN PPIA PPIAL4G PPIE PPIL2 PPIL4 PPP1CB PPP1R10 PPP1R11 PPP1R12A PPP1R2 PPP1R7 PPP1R8 PPP2CA PPP4C PPWD1 PRAMEF5 PRAMEF6 PRC1 PREB PRELID1 PRELID3B PRIM1 PRMT1 PRMT5 PRPF18 PRPF19 PRPF31 PRPF38A PRPF38B PRPF4 PRPF40A PRPF6 PRPF8 PRR13 PSMA1 PSMA2 PSMA3 PSMA4 PSMA5 PSMA6 PSMA7 PSMB1 PSMB2 PSMB3 PSMB4 PSMB5 PSMB6 PSMB7 PSMC1 PSMC2 PSMC3 PSMC4 PSMC6 PSMD1 PSMD11 PSMD12 PSMD13 PSMD14 PSMD2 PSMD3 PSMD4 PSMD6 PSMD7 PSMD8 PSMG3 PSMG4 PTMA PTMS PTPN11 PTPN23 PTTG1 PUF60 PWP1 PWP2 RABGGTB RAC1 RACGAP1 RACK1 RAD1 RAD17 RAD21 RAD51 RAD51C RAE1 RAMAC RAN RANGAP1 RAP1B RARS1 RBBP4 RBBP5 RBBP6 RBBP8 RBM14 RBM17 RBM19 RBM25 RBM39 RBM8A RBMX RBMX2 RBX1 RCC1 RCL1 RFC2 RFC3 RFC4 RFC5 RFT1 RGPD6 RHEB RHOQ RINT1 RIOK1 RIOK2 RMP64 RNF113A RNF20 RNGTT RNMT RNPC3 RNPS1 RPA1 RPA2 RPA3 RPAP1 RPAP2 RPAP3 RPF1 RPF2 RPL10A RPL11 RPL12 RPL13 RPL13A RPL14 RPL15 RPL17 RPL18 RPL18A RPL19 RPL21 RPL22 RPL22L1 RPL23 RPL23A RPL26 RPL27 RPL27A RPL28 RPL3 RPL30 RPL31 RPL32 RPL34 RPL35 RPL35A RPL36 RPL36A RPL37 RPL37A RPL38 RPL4 RPL5 RPL6 RPL7 RPL7A RPL7L1 RPL8 RPLP0 RPLP1 RPLP2 RPP14 RPP21 RPP38 RPS10 RPS11 RPS12 RPS13 RPS14 RPS15 RPS15A RPS16 RPS18 RPS19 RPS2 RPS20 RPS21 RPS23 RPS24 RPS25 RPS27A RPS28 RPS29 RPS3 RPS4X RPS5 RPS6 RPS7 RPS8 RPS9 RPSA RRM1 RRM2 RRN3 RRP1 RRP12 RRP15 RRP7A RRP9 RRS1 RSL1D1 RSL24D1 RTF1 RTF2 RUVBL1 RUVBL2 S100G SACM1L SAE1 SAP18 SAP30BP SART3 SASS6 SBDS SBNO1 SCAP SCD SCFD1 SDAD1 SDE2 SDHC SEC13 SEC61A1 SEC61G SEH1L SENP6 SETD1A SF1 SF3A1 SF3A2 SF3A3 SF3B1 SF3B2 SF3B3 SF3B4 SF3B5 SF3B6 SFPQ SFTA2 SGO1 SIN3A SKA1 SKIC8 SKP1 SLC25A3 SLC39A7 SLC7A6OS SLC9B1 SLU7 SMARCA5 SMC1A SMC2 SMC4 SMC5 SMC6 SMG1 SMG5 SMG6 SMNDC1 SMU1 SNAP23 SNAPC1 SNAPC2 SNAPC3 SNAPC4 SNF8 SNRNP200 SNRNP25 SNRNP27 SNRNP35 SNRNP48 SNRNP70 SNRPA1 SNRPB SNRPB2 SNRPC SNRPD1 SNRPD2 SNRPD3 SNRPE SNRPF SNRPG SNU13 SNUPN SNW1 SOD1 SPC24 SPC25 SPCS2 SPCS3 SPDL1 SPOUT1 SPRTN SRBD1 SRCAP SRFBP1 SRP19 SRP54 SRP9 SRPRA SRRT SRSF1 SRSF11 SRSF2 SRSF3 SRSF7 SS18L2 SSB SSRP1 SSU72 SSX2 SSX4 STIL STRAP STX18 SUPT16H SUPT4H1 SUPT5H SUPT6H SYF2 SYMPK TAF1 TAF10 TAF12 TAF1A TAF1B TAF2 TAF6 TANGO6 TARDBP TARS1 TBC1D3F TBCA TBCB TBCD TBL3 TCEAL7 TCOF1 TCP1 TERF1 TFIP11 TFRC TGS1 THAP1 THAP5 THOC1 THOC2 THOC3 THOC5 THOC7 TICRR TIMELESS TIMM10 TIMM13 TIMM44 TIMM9 TINF2 TIPIN TLK2 TMA16 TMA7 TMEM183A TNPO3 TOMM20 TOMM22 TOMM40 TONSL TOP1 TOP2A TOP3A TOPBP1 TP53RK TPR TPT1 TPX2 TRAPPC1 TRAPPC11 TRAPPC2 TRAPPC3 TRAPPC5 TRAPPC8 TRIAP1 TRIM49D1 TRMT112 TRNT1 TRRAP TSG101 TSR1 TSR2 TTC1 TTC27 TTI1 TTK TUBA1B TUBA1C TUBB TUBG1 TUBG2 TUBGCP2 TUBGCP3 TUBGCP4 TUBGCP5 TUT1 TXN TXNL4A TXNL4B U2AF1 U2AF2 U2SURP UBA1 UBA2 UBA52 UBAP1 UBB UBE2C UBE2I UBE2L3 UBE2M UBE2N UBL5 UBTF UFD1 UPF1 UPF2 URB1 URB2 URI1 USP17L5 USP36 USP37 USP39 USP5 USP7 USPL1 UTP11 UTP14A UTP15 UTP18 UTP20 UTP25 UTP4 UTP6 UXT VARS1 VCP VCY VDAC1 VIRMA VMP1 VPS25 VPS28 WARS1 WDHD1 WDR1 WDR12 WDR18 WDR25 WDR3 WDR33 WDR36 WDR43 WDR46 WDR5 WDR70 WDR75 WDR77 WDR82 WEE1 WRN XAB2 XPO1 XRCC5 XRCC6 XRN2 YAE1 YARS1 YBX1 YEATS4 YJU2 YKT6 YRDC YWHAE ZBTB11 ZBTB35 ZCCHC9 ZCRB1 ZMAT5 ZNF285 ZNF335 ZNF407 ZNF559 ZNF730 ZNF91 ZNG1A ZNHIT2 ZNHIT6 ZPR1 ZWINT
Column: Table_4.xlsx-Fitness_genes_in_COAD-elements
Caption: three cell lines were set as fitness genes in COAD ( Figure 3G and **Supplementary Table 4**)  Fitness genes in COAD  Click here for additional data file

Paper: PMC6905401 (part 1 of 3)
